Paper: PMC4433644
Gene lists read by software from the paper's tables and supplementary files (Rummagene). Names were converted to human gene symbols, whatever the organism studied; row order is not kept.

Column: BMRI2015-841956.nxml--Gene_symbol
Caption: the expression of 4 miRNAs is negatively correlated with that of their target genes (**Table 4**)  The miRNA regulators of modules and their target genesTOP1LRP1WNT4PCBP1PCBP2PABPC1RAP1A
Genes (30): BRAF, CSNK2A1, EGFR, FZD6, HNRNPD, INSR, JAK2, LEPR, NR3C1, NUCLEOLIN, PABPC1, PCBP2, PDGFRA, PDGFRB, POU2F1, PRKACA, PTPN11, PTPN2, RAF1, RAP1A, RARA, SFRP1, SNX1, SRC, STAT1, STAT3, STAT5A, TOP1, TP53, WNT4

Column: BMRI2015-841956.nxml--Intra-MAOC_gene
Caption: the expression of 4 miRNAs is negatively correlated with that of their target genes (**Table 4**)  The miRNA regulators of modules and their target genesTOP1LRP1WNT4PCBP1PCBP2PABPC1RAP1A
Genes (5): EGFR, PDGFRB, PRKACA, RAF1, SRC

Column: BMRI2015-841956.nxml--Inter-MAOC_gene
Caption: the expression of 4 miRNAs is negatively correlated with that of their target genes (**Table 4**)  The miRNA regulators of modules and their target genesTOP1LRP1WNT4PCBP1PCBP2PABPC1RAP1A
Genes (5): ESR1, FYN, MAPK1, MAPK3, PRKCA

Column: BMRI2015-841956.nxml--miRNA_target_gene
Caption: the expression of 4 miRNAs is negatively correlated with that of their target genes (**Table 4**)  The miRNA regulators of modules and their target genesTOP1LRP1WNT4PCBP1PCBP2PABPC1RAP1A
Genes (6): LRP1, PABPC1, PCBP1, RAP1A, TOP1, WNT4
